Paper: PMC12093765
Gene lists read by software from the paper's tables and supplementary files (Rummagene). Names were converted to human gene symbols, whatever the organism studied; row order is not kept.

Column: 12886_2025_4129_MOESM1_ESM.docx-0-Gene_name
Genes (72): A1BG ABR ACOT4 ADH5 AGR2 AHCYL2 AKR1C1 ALB ALDH1A1 ANXA6 AP2A2 APOM ATOX1 ATP5F1A ATP5F1B ATP6V1B1 BAIAP2 BLMH CARMIL1 CD59 CFD CLEC3B CLIC6 COTL1 CTPS1 CYCS DARS1 DNPH1 ERP44 F2 FBP2 FCSK FZD7 GC GLOD4 GMPR2 GSTK1 GSTP1 HPX HSPA1B HSPD1 HSPE1 IFI35 ITIH4 KNG1 LHPP LMNB1 LRR1 MDH2 MOCS2 ORM1 ORM2 PDIA4 PDIA6 PGLYRP2 PIN1 PPID PRDX3 PYCARD RRBP1 S100A8 S100A9 SERPINC1 SORD SRSF2 STK38 STX7 TF TMED9 TMSB4X TOLLIP TTR
